Source: Rummagene, which extracts columns of genes from supplementary tables. Genes are given as human symbols even where the study used another organism, and not in the table's order.

Genes (7): C2, C3, C4A, C5, C6, C7, C9
Column: PADM-9999-0-s001.docx-0-ID

Paper: PMC9350176
